Paper: PMC8116959
Source: Rummagene, which extracts columns of genes from supplementary tables. Genes are given as human symbols even where the study used another organism, and not in the table's order.

Column: fimmu-12-659184.nxml--ENSG_ID; fimmu-12-659184.nxml--Symbol
Caption: Figure S1 . Detailed information and coefficient of the 6 genes are shown in **Table 2**  List of the six Myeloid signature genes of the MGS in HNSCCCCL13CCR7CD276IL1BLYVE1VEGFC
Genes (6): CCL13, CCR7, CD276, IL1B, LYVE1, VEGFC
